Paper: PMC11613785
Source: Rummagene, which extracts columns of genes from supplementary tables. Genes are given as human symbols even where the study used another organism, and not in the table's order.

Column: main.nxml-Table_1-Gene
Genes (37): ACTA2 ACTC1 ACVRL1 APC APOB ATP7B BAG3 BMPR1A BRCA1 BRCA2 BTD CACNA1S CASQ2 COL3A1 DSC2 DSG2 DSP ENG FBN1 FLNC GAA GLA HFE HNF1A KCNH2 KCNQ1 LDLR LMNA MAX MEN1 MLH1 MSH2 MSH6 MUTYH MYBPC3 MYH11 MYH7

Column: main.nxml-Table_1-Gene_1
Genes (35): MYL3 NF2 OTC PCSK9 PKP2 PMS2 PRKAG2 PTEN RB1 RET RPE65 RYR1 RYR2 SCN5A SDHAF2 SDHB SDHC SDHD SMAD3 SMAD4 STK11 TGFBR1 TGFBR2 TMEM127 TMEM43 TNNI3 TNNT2 TP53 TPM1 TRDN TSC1 TSC2 TTN VHL WT1

Column: mmc1.pdf-4-APC
Genes (56): APOB ATP7B BMPR1A BRCA1 BRCA2 CACNA1S COL3A1 DSC2 DSG2 DSP FBN1 GLA KCNH2 KCNQ1 LDLR LMNA MEN1 MLH1 MSH2 MSH6 MUTYH MYBPC3 MYH11 MYH7 MYL2 MYL3 NF2 OTC PCSK9 PKP2 PMS2 PRKAG2 PTEN RB1 RET RYR1 RYR2 SCN5A SDHAF2 SDHB SDHC SDHD SMAD3 SMAD4 STK11 TGFBR1 TGFBR2 TMEM43 TNNI3 TNNT2 TP53 TPM1 TSC1 TSC2 VHL WT1

Column: mmc2.xlsx-Table_S1_SFv3_2_CNV_Curation-Gene
Genes (81): ACTA2 ACTC1 ACVRL1 APC APOB ATP7B BAG3 BMPR1A BRCA1 BRCA2 BTD CACNA1S CALM1 CALM2 CALM3 CASQ2 COL3A1 DES DSC2 DSG2 DSP ENG FBN1 FLNC GAA GLA HFE HNF1A KCNH2 KCNQ1 LDLR LMNA MAX MEN1 MLH1 MSH2 MSH6 MUTYH MYBPC3 MYH11 MYH7 MYL2 MYL3 NF2 OTC PALB2 PCSK9 PKP2 PMS2 PRKAG2 PTEN RB1 RBM20 RET RPE65 RYR1 RYR2 SCN5A SDHAF2 SDHB SDHC SDHD SMAD3 SMAD4 STK11 TGFBR1 TGFBR2 TMEM127 TMEM43 TNNC1 TNNI3 TNNT2 TP53 TPM1 TRDN TSC1 TSC2 TTN TTR VHL WT1

Column: mmc2.xlsx-Table_S2_Patient_Descriptions-Affected_SF_Gene_s
Genes (11): ACVRL1 BAG3 BMPR1A DES GAA HNF1A MAX RBM20 TMEM127 TRDN TTN
